Paper: PMC11788543
Source: Rummagene, which extracts columns of genes from supplementary tables. Genes are given as human symbols even where the study used another organism, and not in the table's order.

Column: dmj-2024-0117-Supplementary-Table-2.pdf-0-Nearest_gene
Genes (5): APOA5, BUD13, PTDSS2, ZPR1, HTR4
